Source: Rummagene, which extracts columns of genes from supplementary tables. Genes are given as human symbols even where the study used another organism, and not in the table's order.

Genes (6): ALYREF, CTSG, FLVCR2, GC, TBXT, TG
Column: 41467_2024_45442_MOESM5_ESM.xlsx-Sheet1-Unnamed_3

Genes (26): AHDC1, ALPK3, ANKRD11, B3GALT6, BMP2, COL1A1, COL2A1, EBP, FBN1, FGFR3, FLNA, FLNB, HIVEP2, JAG1, KMT2A, MYH3, MYH7, NF1, NOTCH2, POGZ, PTPN11, RPL13, RUNX2, RYR1, SOX9, TRPV4
Column: 41467_2024_45442_MOESM6_ESM.xlsx-Sheet1-Unnamed_7

Genes (5): H6PD, ITPR2, SEC24B, TBX6, TPO
Column: 41467_2024_45442_MOESM10_ESM.xlsx-Sheet1-Unnamed_1

Genes (79): ACAN, APOE, ARX, ATP1A2, BCAN, CDH1, CDH15, CDH19, CDH3, CHGA, CHGB, COL1A1, COL1A2, COL2A1, COL3A1, COL5A1, COL9A1, DCN, DES, EMCN, EPHA7, FOXA2, GAD1, GAD2, GYPA, HBM, HEMGN, HES6, HEY2, HOXB6, HOXB8, ISL1, KCNJ8, KDR, KRT19, LHX1, LMX1B, MATN3, MCAM, MEOX2, MKI67, MKX, MNX1, MPZ, MYF6, MYH3, MYOD1, MYOG, NEB, OGN, PAX1, PAX3, PAX6, PAX7, PAX9, PCBP3, PDGFRA, PDGFRB, PECAM1, PITX2, PPP1R1C, PROM1, PRRX1, PTPRR, RUNX2, S100B, SCG2, SHH, SHOX2, SLC17A6, SLC6A5, SOX2, SOX9, SPON1, SRGN, SULT1E1, TNMD, TOP2A, TWIST1
Column: 41467_2024_45442_MOESM11_ESM.xlsx-Sheet1-Unnamed_1

Genes (28): AHDC1, ALPK3, ANKRD11, B3GALT6, BMP2, COL1A1, COL2A1, EBP, FBN1, FGFR3, FLNA, FLNB, HIVEP2, JAG1, KMT2A, MYH3, MYH7, NF1, NOTCH2, NSD1, POGZ, PTPN11, RPL13, RUNX2, RYR1, SOX9, TBX6, TRPV4
Column: 41467_2024_45442_MOESM13_ESM.xlsx-Fig_1a-Gene

Paper: PMC10847475
